Gene lists read by software from the paper's tables and supplementary files (Rummagene). Names were converted to human gene symbols, whatever the organism studied; row order is not kept.

Genes (5): CCL4, CXCL1, FGFR2, KLRK1, VWA7
Column: Data_Sheet_1.docx-1-CXCL1
Caption: labeled respectively with FITC, ECD, PC5, PC7 and APC-Alexa Fluor 750 fluorochromes (References in **Supplementary Table 1**)  Click here for additional data file

Genes (74): ACAN, ACTC1, ADGRG5, APOB, BPIFB4, CCL19, CCL20, CCL3L3, CCL4, CCL4L2, CCL5, CD300LF, CHI3L2, CHRDL2, CLEC5A, COXFA4L3, CSF3, CST7, CXCL1, CXCL3, CYP19A1, DEFB1, DES, DNAAF1, EDARADD, FASLG, FCAR, FCRL1, FCRL6, FGF1, GALNT3, GFI1, GPR84, GZMH, IFNG, IGLON5, IGSF21, IL1B, IL21R, INHBA, IRAK2, KCNQ3, KIF25, KIR2DS4, KLHDC7B, LILRA5, MEI1, MRO, NFKBID, NKG7, NNAT, OLR1, PADI2, PCSK1, PI3, PLAC8, RBP4, RETN, S1PR5, SAA2, SELL, SERPINA1, SIGLEC10, SUSD4, TMT1B, TNFSF14, TRH, UCP1, VSTM1, VWA7, WFDC2, XCL1, ZDHHC19, ZNF683
Column: Data_Sheet_1.docx-3-ensembl_gene_id; Data_Sheet_1.docx-3-symbol
Caption: labeled respectively with FITC, ECD, PC5, PC7 and APC-Alexa Fluor 750 fluorochromes (References in **Supplementary Table 1**)  Click here for additional data file

Genes (129): AADAC, ABCB1, ABCB4, ACSM3, ADAM22, ADORA3, AKAP7, AKR1B1, AMDHD1, AMIGO1, ANO4, ASTN1, ATP10A, ATRNL1, B4GALNT3, C2CD2, CACNA1I, CACNB2, CADM4, CCBE1, CCDC184, CCL26, CCN3, CDH2, CHDH, CMPK2, COL11A1, CPB1, CYP11A1, CYP21A2, DHCR24, DMKN, DNAJC12, DNER, DOCK3, DSP, ECEL1, EGFL8, EMID1, ESR2, ESRRG, FBN2, FDX1, FDXR, FERMT1, FGF12, FGFR2, FGFR4, GRAMD1B, GSTA4, HERC6, HLF, HMGCLL1, IFI44L, IFIT1, IL20RA, ISLR2, ITGA2, KCNH3, KCNK2, KCNK3, KIF5C, KLHDC8B, KNDC1, LEF1, LONRF2, LRRC38, LTK, LUZP2, MAMSTR, MAP3K21, MATCAP2, MCOLN3, MED12L, MINAR1, MT1F, NCAM1, NCAM2, NDRG4, NEFH, NHSL3, NPTX2, NR0B1, NRCAM, NRK, NSG1, OSBP2, PACSIN3, PAQR5, PEG10, PEG3, PIERCE1, PITPNM3, PKD1L2, PLEKHH1, PLXNB3, PNMA8A, PPL, PRR16, PTPRT, RAB38, RAET1G, RAP1GAP, RAPGEF4, RGN, RSAD2, SAMD12, SCARB1, SCD5, SCN7A, SEC14L5, SERPINA5, SEZ6L2, SHC3, SLC16A9, SLC47A1, SLC6A9, SMIM10L2A, TBX3, TM7SF2, TMEM200C, TMEM52, TUBB4A, VAT1L, VEPH1, VTN, ZNF275, ZNF711, ZSWIM5
Column: Data_Sheet_1.docx-4-ensembl_gene_id
Caption: labeled respectively with FITC, ECD, PC5, PC7 and APC-Alexa Fluor 750 fluorochromes (References in **Supplementary Table 1**)  Click here for additional data file

Genes (128): AADAC, ABCB1, ABCB4, ACSM3, ADAM22, ADORA3, AKAP7, AKR1B1, AMDHD1, AMIGO1, ANO4, ASTN1, ATP10A, ATRNL1, B4GALNT3, C2CD2, CACNA1I, CACNB2, CADM4, CCBE1, CCDC184, CCL26, CDH2, CHDH, CMPK2, COL11A1, CPB1, CYP11A1, CYP21A2, DHCR24, DMKN, DNAJC12, DNER, DOCK3, DSP, ECEL1, EGFL8, EMID1, ESR2, ESRRG, FBN2, FDX1, FDXR, FERMT1, FGF12, FGFR2, FGFR4, GRAMD1B, GSTA4, HERC6, HLF, HMGCLL1, IFI44L, IFIT1, IL20RA, ISLR2, ITGA2, KCNH3, KCNK2, KCNK3, KIF5C, KLHDC8B, KNDC1, LEF1, LONRF2, LRRC38, LTK, LUZP2, MAMSTR, MAP3K21, MATCAP2, MCOLN3, MED12L, MINAR1, MT1F, NCAM1, NCAM2, NDRG4, NEFH, NHSL3, NPTX2, NR0B1, NRCAM, NRK, NSG1, OSBP2, PACSIN3, PAQR5, PEG10, PEG3, PIERCE1, PITPNM3, PKD1L2, PLEKHH1, PLXNB3, PNMA8A, PPL, PRR16, PTPRT, RAB38, RAET1G, RAP1GAP, RAPGEF4, RGN, RSAD2, SAMD12, SCARB1, SCD5, SCN7A, SEC14L5, SERPINA5, SEZ6L2, SHC3, SLC16A9, SLC47A1, SLC6A9, SMIM10L2A, TBX3, TM7SF2, TMEM200C, TMEM52, TUBB4A, VAT1L, VEPH1, VTN, ZNF275, ZNF711, ZSWIM5
Column: Data_Sheet_1.docx-4-symbol
Caption: labeled respectively with FITC, ECD, PC5, PC7 and APC-Alexa Fluor 750 fluorochromes (References in **Supplementary Table 1**)  Click here for additional data file

Paper: PMC7089962
